Paper: PMC5813207
Gene lists read by software from the paper's tables and supplementary files (Rummagene). Names were converted to human gene symbols, whatever the organism studied; row order is not kept.

Column: 41467_2018_3024_MOESM5_ESM.xlsx-Sheet1-Symbols
Caption: initiation by CI (DNB analysis in Methods) at the third week after implantation (Fig. **2**)  Supplementary Data 2
Genes (295): ACCSL ACVR1B ADAM32 ADAT3 ADCY2 ADH1B AFF2 ALK ALKBH6 ALOX15B ALOXE3 ANAPC2 ANKAR APAF1 APBA1 ARAP2 ARFIP2 ARHGEF37 ARMC12 ASPSCR1 ATG4D ATG7 ATP5F1C AZU1 BMAL1 BRF1 C20orf204 C8A CA14 CALHM6 CALML3 CAMKMT CAP2 CARD14 CARF CCDC13 CCDC57 CCDC63 CD274 CD70 CD96 CDC20B CDC42BPA CDCP1 CDH16 CDH3 CDK15 CDKN2C CEACAM20 CEACAM3 CEACAM4 CFAP74 CHRM1 CHRNB1 CHST3 CIDEB CMKLR1 CNTNAP2 COX6C CPAMD8 CRAT CRISP3 CTIF CYBRD1 DCAF12L2 DCAF8L2 DCSTAMP DGAT2L6 DHRS7C DIO1 DLL4 DNAH5 DNAI2 DR1 DRC7 DUSP14 EDN2 EFNA2 EGR1 EIF4A2 EPB41L3 EPOR ERBIN ERG ERICH1 ERVFRD-1 ERVW-1 ESR1 FAM110D FAM167B FBXO47 FCER2 FCRLB FEZ1 FFAR3 FGF6 FGFR4 FIGNL2 FMOD FN3K FPR3 FSCN1 GAGE10 GDAP1L1 GFAP GPR35 GPR88 GUCA1A GYPA H2AC4 H2BW1 H3C13 H3C14 H3C15 HBG2 HCAR2 HCAR3 HDAC5 HELB HMGB1 HOMER2 HRNR HSF4 IFNA2 IFT140 IGHMBP2 IGSF9B IL2RA IL31RA INSIG2 IRAG1 ITGAV ITGAX JPH4 KAZALD1 KCNA2 KCNS3 KCNT1 KCTD12 KEL KHDC1L KIF18B KIR2DL2 KIR2DL3 KIR2DL5A KIR2DL5B KIR3DS1 KLHDC8A KPRP KRT10 KRTAP5-11 KRTAP9-3 LCE1C LCE1E LCN15 LHX1 LIF LILRB1 LIPM LIX1 LPAR5 LRCH4 LY6G6C MATR3 MB MBOAT4 MED16 MESP2 MIDN MOGAT3 MPEG1 MRC2 MRTFA MS4A2 MT1H MT3 MTMR7 MUC1 NCKIPSD NCS1 NETO2 NEU3 NFATC1 NIT2 NLGN4X NR2E1 NUDT11 OAS2 OBP2B OC90 OCM2 OLR1 OMP OR11H6 OR13F1 OR1J2 OR2B11 OR2D2 OR2L3 OR5F1 OR5K3 OR8D1 OR9A2 OTOP2 P2RY6 PABPC5 PCDHGC3 PCGF2 PDGFRA PGC PGLYRP1 PIK3R5 PIPOX PKMYT1 PNPLA2 PNPLA7 PPARD PPM1E PRM2 PRSS41 PTMA QTGAL R3HDM2 RAB37 RASA4 RASA4B RASSF5 REM2 RGS9 RHBDL1 RIMBP2 RIPK4 RNF220 RNF34 RPL26 RPL8 RPS6KL1 RRP1 S100A9 SCARF1 SCN2A SCO1 SEMA5B SEMA6C SERPING1 SETD6 SFRP5 SIAE SIX2 SLA2 SLC11A1 SLC13A1 SLC22A10 SLC23A3 SLC28A3 SLC2A14 SLC30A10 SLC37A2 SLC4A5 SLC9A1 SMARCD1 SPINT3 SPN ST8SIA5 STMN2 SV2C TAF4B TAGLN TBC1D31 TBCEL TBX1 TCAF2 TCF23 TCF7L1 TFE3 TMEM106A TMOD2 TNFRSF19 TOP3B TP53AIP1 TP53BP1 TRAFD1 TSPO2 TSSK1B TUBA1A TUBAL3 VWDE WHR1 WNK4 WNT10B ZNF347 ZNF541 ZNF671 ZNF709 ZNF793

Column: 41467_2018_3024_MOESM5_ESM.xlsx-Sheet1-Cluster; 41467_2018_3024_MOESM8_ESM.xlsx-Sheet1-Unnamed_37; 41467_2018_3024_MOESM4_ESM.xlsx-Sheet1-Unnamed_14
Caption: initiation by CI (DNB analysis in Methods) at the third week after implantation (Fig. **2**)  Supplementary Data 2
Genes (5): C2 C3 C4A C5 C6

Column: 41467_2018_3024_MOESM8_ESM.xlsx-Sheet1-Unnamed_2
Caption: DEGs in wild-type HCCLM3 cells (HCCLM3/NC) and CALML3 overexpression HCCLM3 cells (HCCLM3/CALML3) (Supplementary Data **5**)  Supplementary Data 5
Genes (89): ACTB APC B2M BRMS1 CCL7 CD44 CD82 CDH1 CDH11 CDH6 CDKN2A CHD4 COL4A2 CST7 CTBP1 CTNNA1 CTSK CTSL CXCL12 CXCR2 CXCR4 DENR EPHB2 ETV4 EWSR1 FAT1 FGFR4 FLT4 FN1 FXYD5 GAPDH GNRH1 HGF HPRT1 HPSE HRAS HTATIP2 IGF1 IL18 IL1B ITGA7 ITGB3 KISS1 KISS1R KRAS MCAM MDM2 MET METAP2 MGAT5 MMP10 MMP11 MMP13 MMP2 MMP3 MMP7 MMP9 MTA1 MTSS1 MYC MYCL NF2 NME1 NME4 NR4A3 PLAUR PNN PTEN RB1 RORB RPLP0 RPSA SERPINE1 SET SMAD2 SMAD4 SRC SSTR2 SYK TCF20 TGFB1 TIMP2 TIMP3 TIMP4 TNFSF10 TP53 TRPM1 TSHR VEGFA
